Paper: PMC4506634
Gene lists read by software from the paper's tables and supplementary files (Rummagene). Names were converted to human gene symbols, whatever the organism studied; row order is not kept.

Column: 12864_2015_1727_MOESM4_ESM.docx-0-Analyzed_genes_related_to_cancer
Genes (61): EIF2AK2 IL5RA BIRC5 TGFB2 FGF4 ABCB1 ABCC2 FGF20 ITGA2B FGF10 ITGA3 ITGAE FGR ABCB11 TLR8 FLT4 TNFRSF10A NFKB2 TXK FGF22 TYRO3 LTK ARAF HSPA5 IL2RB CASP14 CD82 TNC TNK2 MUSK ABL1 ERCC1 FGFR3 ANGPT2 FGFR2 MATK HSP90AB1 CAMK2A EPHA6 ERBB3 EPHA3 PTGS1 TIE1 MAPK9 ABCB4 ITGAL NLRP1 ITGA6 EPHA8 IL4R JAK2 CD9 PTGS2 TSPAN9 FAP HGF FGFR1 SIRT1 IGF1 TNFRSF1A FYN

Column: 12864_2015_1727_MOESM4_ESM.docx-0-Analyzed_genes_related_to_cancer_1
Genes (64): TSPAN14 TSPAN15 SERPINE1 PTPRS EZH2 IL2 FLT1 HSPA8 IL1B EPHB6 HSPA9 TYK2 CCND1 TYRP1 UPK1A CD81 TSPAN13 ABCC1 E2F1 TNFRSF10B CDK16 PPP3CB FZD10 CSK HIF1A FZD3 AKT2 CD37 HSPB1 BCL2L13 TSPAN12 MSLN ABCC3 CCR6 PPARGC1A FGF14 IFNG FOXM1 PSMA6 PPP3CC CD40 NFKB1 FRK ST8SIA1 FGF8 FGF21 FGF1 HCK PRPH2 SLC11A2 MAPK1 IL2RA TGFB1 USP14 RPL5 BIRC2 MAPK3 TNFRSF10A ITK BIRC7 MET IL12B KRT17 XIAP

Column: 12864_2015_1727_MOESM4_ESM.docx-0-Unnamed_2
Genes (64): PFKFB4 BCL2L14 AKT1 TNFRSF8 ABCG2 TLR2 NGF EPHA4 IL1RN PDGFRA BCL2L2 CD80 FGF23 TNFSF11 PCNA IL6 UCHL5 PPP3CA HSPA2 ACVR2B PDGFRB DNMT1 CEP350 KDR BIRC6 ID1 TMED7 TSPAN16 DCLK1 TLR4 DLL4 LRIG3 FLT3 MAP3K10 UPK1B TSPAN1 RAF1 TNFRSF10B ZAP70 FN1 CCND2 TEP1 RPTOR TSPAN8 ID2 EPHB2 CLU ITGAX ITGA4 DOCK7 USP34 NEK2 SRMS CXCR4 RRBP1 KRAS EPAS1 FGF12 EPCAM TRAP1 TSPAN2 CASP6 BCL2L12 CASP1

Column: 12864_2015_1727_MOESM4_ESM.docx-0-Unnamed_3
Genes (63): FER PIM1 CASP3 ERBB2 EPHB1 CD53 TEC HKDC1 IL7R ITGA11 ITGAD CD63 MAPK4 EPHA5 ITGA9 LGR5 GPC3 KLK5 FGF18 BLK IL23R RHOC EGFR BCL2L10 FGF2 BRD4 ITGA10 MDM2 FIP1L1 MLST8 FZD1 SKP2 PARP1 EIF4E MTDH IL6R ITGA7 EBAG9 MS4A1 MCL1 IGF1R BCL2A1 ITGAX KIF11 TSLP ROM1 HK1 PRKCA AKT1 CNGA3 MYC EPHA7 CHEK1 ECM1 CAMP FGF7 CDK4 CXCR1 EIF2B5 FZD7 MKI67 REL GRB7

Column: 12864_2015_1727_MOESM4_ESM.docx-0-Unnamed_4
Genes (62): IL13 AR TLR1 PTTG1 STAT2 FZD4 KIT SYK MAP3K11 REL FGF19 RUNX1 BRAF CX3CR1 CCNE2 HSPA12A CDH16 ITGAM TLR6 HSP90B1 TSPAN5 HK2 RHPN1 FZD6 DDR2 ALK CARD9 STAT3 BCL2L1 TLR7 JAK1 IL3RA MST1R RRM2 CD3G TLR5 FZD5 ITGA5 PLK1 PKN3 FGFR4 MELK FAF1 CXCR5 TERT AXL RET ATR RRM1 CD34 CTNNB1 HSPA6 TLR10 BCL2 DCLK2 CXCR2 ITGA2 HSPA4 FGF17 HK3 HRAS CTLA4

Column: 12864_2015_1727_MOESM4_ESM.docx-0-Unnamed_5
Genes (39): TYMS CCR4 FZD2 NTRK1 PDCD1 CLEC2L TICAM2 SRC ERBB4 TNF FZD9 FZD8 ITGA1 FGF3 HSPA1A TSPAN19 RIPK4 EPHA10 MTOR NRAS FES YES1 TLR9 PIM3 WT1 CXCR3 IRAK1 HSPA1L LYN MDM4 HOXB7 CCL5 CSF1R MITF EPHB3 LCK ERCC6 MUC1 FGF16
